Paper: PMC11459770
Source: Rummagene, which extracts columns of genes from supplementary tables. Genes are given as human symbols even where the study used another organism, and not in the table's order.

Column: Table_1.xlsx-Foglio1-Supplementary_Table_1_List_of_genes_identified_in_CAS_phenotype
Genes (35): AAK1 ARHGEF9 AUTS2 BCL11A CDK13 CHD3 CNTNAP2 CTNND2 DOCK4 FOXP1 FOXP2 GNAO1 GNB1 GRIN2A HNRNPK KANSL1 KDM5C MEIS2 MRTFB NFXL1 POGZ PTBP2 PURA SETBP1 SETD1A SETD1B SRPX2 TAOK2 TNRC6B TRIP12 UPF2 WDR5 ZFHX4 ZKSCAN1 ZNF142
